Paper: PMC9665875
Gene lists read by software from the paper's tables and supplementary files (Rummagene). Names were converted to human gene symbols, whatever the organism studied; row order is not kept.

Column: fimmu-13-1022750.nxml--Unnamed_0
Caption: specificity, positive predictive value, negative predictive value and F1 score for each parameter ( **Table 5**)  Indicators of 28-day survival prediction performance of individual transcripts and the 9-mRNA panel along with age, CD3 T cells count, SOFA and SAPS II scores at admission9-mRNA signatureAgeCD177IL10SOFA ScoreOAS2TDRD9SAPSII Score#CD3 T cellsC3AR1IL1R2CD74ADGRE3CIITA
Genes (9): CIITA, IL10, ADGRE3, TDRD9, CD74, CD177, IL1R2, C3AR1, OAS2
